Paper: PMC11345750
Gene lists read by software from the paper's tables and supplementary files (Rummagene). Names were converted to human gene symbols, whatever the organism studied; row order is not kept.

Column: CNS-30-e14910.nxml-TABLE_1-Level_of_lesion_neurological_level
Genes (8): CYRIB, C4A, CD6, C6, C7, C5, CD1A, CD2
